Paper: PMC5078891
Source: Rummagene, which extracts columns of genes from supplementary tables. Genes are given as human symbols even where the study used another organism, and not in the table's order.

Column: 12967_2016_Article_1064.nxml--Target_gene
Caption: to the manufacturer’s instructions. cDNA was reversely transcribed from total RNA using an eppendorf Realplex**2**  Primer sequencesCCL5CXCL11CCL11CCR3CXCR3CCR5β-actin
Genes (6): CCL11 CCL5 CCR3 CCR5 CXCL11 CXCR3
